Source: Rummagene, which extracts columns of genes from supplementary tables. Genes are given as human symbols even where the study used another organism, and not in the table's order.

Genes (549): NDUFB5 RHOA MRPL52 SNU13 ARL6IP4 P4HB FUNDC2 RPS12 RPL26 RPS23 GHITM JUNB KRT7 NDUFB2 UQCRB COX4I1 PGLS RPL29 KDELR2 RPL34 PHB1 CALR PDAP1 RPL10 GTF2A2 YWHAZ COX7A2 DYNLT1 RPL36AL TOMM20 ARPC5L S100A16 COXFA4 ARPC1B STOML2 RBM3 UPP1 CHMP2A TMEM147 VDAC2 S100A10 SUMO2 TPT1 ATP6V0E1 NAXE RPL6 CKS1B YWHAQ SOD1 LRRC59 PRELID1 JTB NDUFAB1 RPL23 NHP2 NBDY MCTS1 POLR2I SERF2 RPS19BP1 ALKBH7 CNIH4 NDUFB4 TMEM219 RPS6 TSPO SRP9 HNRNPC ELOC RPL15 TBCA RPS10 SLC25A3 LSM5 MRPL51 EIF6 GADD45GIP1 MGST3 ATP5IF1 EEF1A1 CYSTM1 DYNLL1 HSPB1 B2M EZR CLDN7 MRPS15 EMD RPL36 NDUFA1 SAT1 BUD31 DNAJC15 RPL10A RPS15 AP2S1 RPS3A EIF3F NDUFA2 SDF4 MAP2K2 GPX4 CD63 PSMB3 RER1 RPS5 TMSB10 NDUFA12 NEDD8 ATRAID SPINT2 RPS24 ST13 UBE2D2 SLC25A5 PERP CNBP NDUFB9 MRPL41 PSAP PSMD8 SNF8 YWHAB MT-ND4 MRPL18 RPL37 MICOS13 NDUFA13 NDUFB7 ARPC3 PRDX4 PFDN2 SIVA1 ATP5MC2 CSNK2B ATP5F1B MDK RPL14 RPL3 NDFIP1 SUMO3 UQCRQ OST4 LSM2 RPL32 ZNF593 SLIRP PLP2 ACP1 NACA LSR BLVRB UBE2D3 BCAP31 MT-CO2 BBLN CCT4 EIF3K NICOL1 SERP1 SRM MRPL55 DAP ATP6V1G1 BRK1 PGAM1 RPS8 ATP5F1D S100A11 ATOX1 MRPL57 EIF3I TMA7 COX7A2L RPLP2 RPL13 PEBP1 RPS13 SEC11A ATP5MK RPL12 MED10 PARK7 RAD23A NOP53 ACTB RPL18 EIF1 HMGN1 SERBP1 MDH2 RAB5IF COX6C C1orf122 ERP29 CHLSN MYL6 RPL39 RPS7 MRPL33 S100A6 LAMTOR4 TBCB RPS29 OLA1 ANXA11 RPL13A NDUFB8 CHCHD2 PSMB8 RPL35 RPS17 PFDN4 YBX3 ANAPC16 PCBP2 S100A13 EEF2 CYBA PSME1 FAM50A SNRPE SNRPB SUB1 ATP5MJ NAP1L1 COPE ANXA2 ATP5MC1 CCT7 KRT8 RPL23A CD47 MICOS10 PLAAT3 SNX3 TMEM14C PHPT1 RHOC ATP5PF MT-CO1 HNRNPK MZT2B EDF1 TOMM7 UBXN1 HSBP1 TAGLN2 HLA-B COX6A1 RPS20 HLA-E RPS2 RPL11 RPSA PFDN5 GNAS GUK1 ARF1 CAPZB BRD2 PRXL2A SLC25A39 PSMB1 PSMB5 ACTG1 RPA3 UBB SH3BGRL3 BTF3 NDUFB11 RPL31 APRT PTP4A2 OCIAD2 CKLF RPL22 RPL4 GPX1 SEC61G HAX1 SYNGR2 KDELR1 COX5B TMEM258 SEC61B GNG5 RPL28 HINT1 RPS4X TXNDC17 NDUFS7 POLR2J DNAJC19 RPS27 RBM8A SNRPG BLOC1S1 SSBP1 SKP1 METTL26 S100A14 TMEM167A PDCD5 JPT1 RPL8 SRSF9 NDUFB3 KRT10 RPLP0 GLRX3 UXT RPS11 SNRPD1 PSME2 HEBP2 NPM1 RPL30 HSD17B10 COX5A CLTB TRIR TMSB4X EEF1B2 RACK1 POLR2E VAMP8 SEC62 CD99 METTL5 PPIA HIGD2A EEF1D SAP18 CLDN3 CAPN2 ATP5PO ADRM1 PPA1 MRPL14 PSMA7 PFN1 SSR3 CSTB HMGN2 RPS19 NAA10 TXN ATP5MC3 PDCD6 CCNI PPDPF NOP10 EIF1AX TLE5 COX8A SUPT4H1 NAA38 RPS16 POMP SELENOM UQCRFS1 BOLA3 NDUFS4 RPS27A NDUFS8 HLA-C MRPL20 RNF181 FXYD5 EPCAM GCSH RAC1 RPL21 MAP1LC3B SPATS2L NDUFS5 PRDX5 NOL7 RPL41 POLR2F COX17 RWDD1 GAPDH SNRPD2 ITM2B HNRNPA1 FAAP20 COX7B RPL7A SFT2D1 ANAPC11 RPL27 RAB5C TCEA3 SRP14 ERGIC3 RPL7 PCBP1 UBL5 PAIP1 UBA52 AUP1 COX7C HSPE1 ATP6V0B RPL5 SRI C19orf53 PRDX6 RPL18A MYL12A MTCH1 SF3B6 POLR2L PRDX2 PTMA NDUFA6 ARPC1A ATP5MF LAMTOR5 TOMM22 RPL35A NSA2 EIF3G SUMO1 RPS26 LSM4 RPL9 ATP5MG HSP90AB1 RPS21 RBX1 GTF3A MYDGF HMGB1 COMMD6 RAN OAZ1 RPL24 ARPC2 FAU DNPH1 PSMB7 SNRPF MRPS16 ATP5PD ZCRB1 CSDE1 YWHAE HLA-A CIAO2B CUTA WDR83OS RNF7 NENF BRI3 H2AZ2 CAPN1 ANP32B CALM2 NDUFA11 PPP1CA RNF145 SERPINB1 YBX1 REEP5 RPS9 BSG UQCRH UQCR11 RPLP1 TIMM17B ANXA1 SELENOK COX6B1 TRAPPC3 DSTN KRT18 LAGE3 FAM174C NME1 ELOB ATP5F1E LMNA CLIC1 RPL19 MYL12B LAMTOR1 SERPINB6 PCBD1 UQCC2 GNB2 SSR4 ENO1 ATP6V1F H3-3A ISCU RPL36A RPL37A PABPC1 ATF4 RPS25 FLOT1 MPC2 CIB1 RPL38 ATP5PB RPL27A TRMT112 LSM7 RPS28 RPS15A RPS3 TRAPPC2L RPL22L1 KRT19 C12orf57 AURKAIP1 CFL1 PRR13 RPS18 TRAPPC1 PTGES3 NDUFC1 CNPY2 ATP1B3 SSU72 PHLDA2 NDUFC2 COPS9 EIF2S2 STUB1 CISD2 RTN4 UQCR10 SF3B5 RGS10 MZT2A RPS14 FKBP8 CCT5 CALM3 H3-3B GSTP1 PSMB2 GSN TPM3 SLC25A6
Column: JCMM-28-e18564-s001.xlsx-Supplementary_Table_1-Supplementary_Table_1_A_list_of_genes_associated_with_stemness

Paper: PMC11268368
